Paper: PMC12814356
Gene lists read by software from the paper's tables and supplementary files (Rummagene). Names were converted to human gene symbols, whatever the organism studied; row order is not kept.

Column: ja5c17806_si_001.pdf-0-S3
Genes (8): HTR1E, RPS13, RPS18, RPS19, RPS20, RPS25, RPS29, RPS5
